Paper: PMC11336769
Gene lists read by software from the paper's tables and supplementary files (Rummagene). Names were converted to human gene symbols, whatever the organism studied; row order is not kept.

Column: mmc3.xlsx-Table_S3-Table_S3_The_marker_genes_of_stem_cell
Genes (570): ABCB7 ACHE ACSS3 ACVR2B ADA2 ADD2 ADGRL2 ALDH7A1 ALKBH7 ANKS6 AP1M2 AP1S2 APEH APOB APOC1 APOE AQP5 ARHGEF16 ARID3B ARL2 ATIC ATP5IF1 ATP5MC3 ATP5PD ATXN10 AURKB AUTS2 AXIN2 B3GAT1 B4GALNT3 B4GALNT4 BAK1 BASP1 BAX BBC3 BCAT1 BCL9 BICD1 BIRC5 BMP7 BMPR1A BOLA2 BTC BTF3L4 C1GALT1 CACHD1 CACNA2D2 CALB1 CALU CAP2 CAPG CAPZA2 CASP3 CBS CCL2 CCNC CCND2 CCNE1 CCNF CD200 CD24 CD276 CDC14B CDC25A CDC6 CDCA5 CDCA7 CDH1 CDH3 CHCHD1 CHEK2 CIB2 CITED4 CKS1B CLDN10 CLDN7 CNKSR1 CNTNAP2 COX6B1 COX7C COXFA4 CP CPA3 CPXM1 CRABP1 CRABP2 CRISPLD1 CRMP1 CRYM CSRP2 CTH CTNNA1 CTNNBIP1 CXADR CYP2S1 DCP2 DCPH1 DHX33 DIDO1 DLG3 DNAAF10 DNAH11 DNAJB6 DNMT3A DNMT3B DPH6 DPPA4 DPY30 DSG2 DSP DUSP16 E2F5 EDIL3 EFNA2 EFR3B EHD3 EIF1 EIF2S3 EIF4EBP1 ENO2 EPB41 EPHA1 ERBB2 ERBB3 ERRFI1 ETV1 ETV4 EXOSC7 EYA4 F2RL1 FABP5 FAM124A FAM241B FBXO2 FCER1G FGF12 FGF18 FGF2 FGFR1 FGFR2 FGFR3 FGFR4 FKBP4 FLAD1 FLVCR1 FNBP1L FOXA3 FOXD3 FUBP1 FZD7 FZD8 GABARAPL1 GABRA1 GABRB3 GAL GAP43 GCHFR GCSH GFPT2 GGT5 GGT7 GJA1 GLDC GLI1 GLI2 GLI3 GLT1D1 GMNN GNPDA1 GPC3 GPC4 GPM6B GPR19 GPR27 GPRC5B GRAMD1A GRB7 GSTP1 GUCA1A H3-3A HAPLN4 HELLS HESX1 HEY2 HIC2 HINT1 HIP1 HK1 HMGA1 HMGB3 HMGCR HOOK1 HSBP1 HSD17B2 HSD17B4 HSPE1 HTR2A HYCC1 ICMT IFITM1 IGFBPL1 IGSF3 IMPA2 INAVA INPP5F INTU IRX2 ISX ITM2C JADE1 JARID2 JCHAIN KALRN KAT8 KCNQ2 KDM4A KIF26A KIF3C KLK8 KMT5B KPNA2 KPNA6 KRAS KRT19 KRT8 KRTCAP3 KYAT1 LAGE3 LAPTM4B LARS1 LARS2 LBH LDB3 LDHD LEFTY2 LGR5 LIMD2 LIN28B LITAF LMNB1 LMNB2 LOXL2 LPCAT1 LRATD2 LRRN1 LSM12 LSM7 LUM LYPLA1 LYPLA2 M6PR MACC1 MAGED4 MAP3K5 MAP7D3 MAPK1 MBD2 MBL2 MCAM MCM2 MCM3 MCM4 MDK MDN1 MED22 MED28 METTL13 MFAP2 MGST1 MID1 MLEC MLF2 MLLT11 MON1B MRPL11 MRPL12 MRPL15 MRPS16 MRPS21 MRPS26 MRPS34 MSH2 MSL1 MT1F MT1H MT1M MT1X MTA3 MTARC1 MTF2 MTHFD2 MTMR9 MYBL2 MYCL MYCN MYH10 MYO10 N4BP3 NAP1L1 NASP NAV2 NBPF15 NDUFA1 NDUFA13 NDUFAB1 NDUFB11 NDUFS5 NECTIN2 NEDD4L NEFL NES NFE2L3 NLE1 NLGN4X NLN NME2 NOPCHAP1 NOTCH3 NR2F6 NRBP1 NTHL1 NTS NUAK1 NUCKS1 NUDT1 NUDT15 NXN OGDHL OLFM1 ORC1 OSBPL6 OTX2 P3H3 PAICS PAIP2B PAK1 PALM2AKAP2 PARP1 PBX1 PBX3 PCDH1 PCNA PDGFA PDPN PELI1 PFAS PFKFB4 PFN1 PGD PGM5 PHB1 PHB2 PIF1 PIM1 PIN4 PIPOX PKIB PLCXD1 PLD2 PLN PLS3 PMAIP1 PMEL PNPLA4 POGLUT2 POLR2H POLR3G POLR3K POP7 POSTN POU5F1 PPAT PPIA PPIH PPM1H PPP1R1A PPP2R1B PPT2 PRDX1 PRDX2 PRDX5 PRELID1 PRICKLE1 PRKAB2 PRKX PRMT1 PROM1 PRPS1 PRR5 PRSS8 PSMA2 PSMB2 PSMB6 PSRC1 PTAR1 PTBP1 PTK7 PTMA PTMS PTPRF PTPRN PTPRS PTPRU PTPRZ1 PTTG1 PXDN RAB34 RAB3B RALY RAMP2 RASGEF1A RASL11B RBM47 RBMX RBPMS RBPMS2 REST RFC3 RNASEH2A RNF149 RNF175 RNF41 RPA3 RPL22 RPS10 RPS19 RPS21 RPS3 RPS6KA1 RPSA RRAS2 RUMY2 RYBP SACK1H SALL2 SBK1 SC5D SCAMP5 SCG3 SCG5 SCGB3A2 SCHIP1 SCNN1A SDC4 SEC61A2 SELENON SEMA4C SEMA6A SEPHS1 SERPINB8 SERPINB9 SERPINH1 SESN2 SET SEZ6L2 SFTPC SH2D2A SHF SINHCAF SKA3 SLC16A1 SLC25A11 SLC25A29 SLC25A6 SLC29A1 SLC2A1 SLC2A3 SLC39A1 SLC39A10 SLC3A2 SLC6A6 SLCO1A2 SMS SNRPB SNRPF SNRPN SNX24 SNX27 SOCS1 SORL1 SOX13 SOX2 SOX4 SPINT1 SPINT2 SPON1 SPRY2 SPRY4 SSBP3 SSR4 ST8SIA1 STC2 STK17A STK35 SYT6 TAC3 TALDO1 TBC1D16 TBCD TCEA1 TCF7L1 TDG TDRP TEAD2 TEAD4 TENT5B TERF1 TESMIN TFAP2C TGFB2 TGIF2 THOP1 THY1 TIMM17B TLE1 TMEFF1 TMEM132A TMEM169 TMEM50B TMSB15B TNC TNFRSF8 TNNI3 TOMM40 TPM1 TRAF4 TRNP1 TSPAN33 TSPAN6 TSR2 TTC19 UBE2C UCHL1 UGP2 UNC13A UNC5B VASH2 VAV2 VCAN VPS25 WBP1 WDHD1 WDR72 WFDC2 WNK2 WRNIP1 YARS1 YWHAG ZBTB39 ZDHHC18 ZDHHC5 ZFP82 ZFR2 ZIC2 ZIK1 ZMYM3 ZMYND8 ZNF217 ZNF232 ZNF281 ZNF286A ZNF398 ZNF423 ZNF473 ZNF496 ZNF578 ZNF589 ZNF697 ZNF829 ZNRF3
